Gene lists read by software from the paper's tables and supplementary files (Rummagene). Names were converted to human gene symbols, whatever the organism studied; row order is not kept.

Genes (1058): LINS1, PERP, XIAP, YOD1, EHD1, DGKH, ATF7IP, HYCC2, HSPA6, NBPF11, SLC12A7, PARP1, ZNF587B, SMC2, PTH1R, UBB, MTMR3, SOS2, GRINA, VAV3, UNG, RDH11, ADORA2B, ITGA5, ETS1, DHX38, NIN, TOR2A, TAFA1, ATG12, BCL3, TGFBR2, MTMR12, RPLP0, ATP5F1B, HRH4, VWC2L, PURG, BCL2L2, GJA1, SIX1, LILRA2, HNRNPK, LIFR, ABCG8, RANBP2, GRIN2A, DAPK1, TMEM9, CDKN2A, IKZF2, LEFTY1, RASGRP1, NBPF1, PPP6R1, UNKL, GRSF1, EGLN3, PDE11A, RTP4, SSR3, POLR1B, TSPAN8, PTOV1, MAFB, NABP1, NBPF10, TET2, SLC67A2, JARID2, SF3B3, PRRG4, CERCAM, RNF149, GNAL, CRTC1, BAK1, ZBTB7A, CDC25A, PFKM, NFIB, MTHFD2, COX7C, EP300, MAP7, PKM, PUM2, ZNF529, PRDM1, STMN1, MAPK1, APC, CCDC86, IL6, LIN28A, GOLGA8A, NBPF14, RPH3AL, ACADS, RYBP, NARS1, HNRNPU, KBTBD6, EGFR, CDK4, PXYLP1, PANK1, LSM14A, SH3BP5L, IL18, ZFYVE9, RFT1, MTMR4, RSRC1, TMOD3, EPO, PIK3CB, RFX7, TPR, DICER1, APLN, ZNF24, THOC5, BCKDK, HDGF, SLC35E3, DCUN1D3, SF3A1, ARSA, SLC38A9, EOGT, SORT1, PXK, NUP98, BBC3, PIGA, ABCD2, SNRPB, GP9, VEZT, FXR1, ACTMAP, DIO3, TPP1, ARL17B, FUS, DLC1, MMP26, KLF13, SUPT6H, WNK3, KRT7, HSPBP1, TUT7, STAU1, RPL29, CDK1, NFE2L1, GPR75, RUNX3, KDELR1, POGZ, UBN2, EIF5A2, GALNT10, COPS8, RO60, RNASEH2A, CHIC1, DUSP18, HMGN1, TRAF6, SINHCAF, ABTB1, IL1RN, AKAP17A, ANKRD33B, QSOX2, CDCA4, H2BC18, TNF, MIGA2, C2orf15, IP6K1, SMYD5, THBS1, MYO19, PIAS3, ELL2, RAB3IP, BTD, STRN3, SEC16A, KCNB1, ID2, EDEM1, COLEC12, CYP24A1, CEP170, RBMS2, SLC31A1, MYC, ZNF620, USP13, PEX13, RIMOC1, GPRC5A, FES, MXD1, SP1, HYPK, UGT2B15, MSMO1, DLL4, CDK13, SEC23B, GANAB, ULK3, TFAP2B, HOXB3, SECISBP2L, STK38L, GMFB, NOM1, PTPRG, WIPF2, PRKRA, HMGCLL1, IKZF3, BMPR2, TIMM10, LSM14B, PAFAH1B2, GPAT4, TCF7L2, SIGLEC9, TENT2, TACC2, ACVR1, PLXDC1, CLDN12, MAPRE3, THAP6, SH3PXD2A, RPS12, CEP55, LMLN, SUGP2, H4C1, MYH11, MFF, SLC25A37, SNAI1, ZNF418, GPR161, PMAIP1, ATP6V0E1, PLEKHS1, KLF6, PSMB5, CALM2, LZIC, SUN2, ZFP36L1, PDZD11, ODF4, ZIC5, PTGS1, SATB2, NEU1, NIBAN2, KREMEN1, SIRT7, LMO7, TMEM63C, CFAP91, STARD13, RNF125, RRAGD, NOTCH1, FAM174B, TXNIP, DGAT1, ACSL4, ATP6V1C1, DLG5, GOLGA1, AHRR, C1QBP, IER3IP1, UBE2D3, FAM107B, TMTC1, MB21D2, S100A8, KHSRP, SET, HSPA1B, MFHAS1, BTF3L4, PABPC4, ARIH2, COX17, CEP43, WNT4, SATB1, MED8, POC1B-GALNT4, MBNL1, MON1B, DAD1, KLC2, ESRP2, ENTPD4, DHX33, CCNE1, HADHB, KCTD10, LIPA, ZNF224, PIGG, NUP37, HOXA13, DSTYK, WDR11, TRIM37, SAMD10, LCLAT1, CNOT12, SOX9, UBAP2L, MECP2, SHMT1, SMCR8, GP2, SNAPIN, SIK1, PPARA, TDG, MSANTD4, PALM2AKAP2, MMGT1, WASL, KIAA1671, QKI, CCNA2, IGF2R, F2RL1, PTGES, NME2, NKIRAS2, RAB14, NF2, MAP3K11, FBLN1, POP7, NNT, TNFAIP3, FBXO38, CMTM4, PAIP2, BLCAP, MT-ND6, RAF1, IPPK, CD244, EMD, RFWD3, HOXD1, EIF5, NR2F6, BMF, IGF2, HNRNPL, IPMK, SMAD4, HBEGF, UQCRB, HS3ST1, PRNP, RBM8A, EXOC7, MUC1, ZFHX3, SOX4, RBM20, CD59, HACL2, MTPN, CPSF6, UBA6, ZNF875, COPZ1, ZFPM2, PRMT2IP, MMP13, AKIRIN2, RPL35A, PAM, PCDHGB2, UBE2I, ST18, BTG2, SCARB2, ZNF385A, ITGB3, NRARP, CD44, SPOCK1, MASTL, EIF4EBP1, GPR82, CSNK2A1, KMT2D, SEMA4B, TLCD5, RPRD2, TARDBP, AIRIM, ENTPD5, B3GALT4, DDX6, ERBB3, VPS4B, PLEKHG5, PRKAG1, TBXAS1, SGSH, UGT2B17, EMC3, ARHGAP12, CDC50A, ADM, ABCC1, MAML1, IL6R, HOXA10, GOLGA8B, SH3TC2, CLIC4, CAMSAP2, RPS6KA5, NSUN2, TNFRSF10D, CASP7, TAF15, SLC46A1, PPP6R3, ACLY, BTBD3, H3-3B, IFRD2, CD4, HBP1, RFXAP, TP53, MTNAP1, TMCO1, NPTX1, MX1, DYNC1LI2, VPS37A, TENM2, NRBF2, VDAC1, PLAAT3, ENPP5, GRB10, GAB2, PPM1H, PLXND1, DUSP6, DDX50, ZNF12, ERBIN, RNF144A, SLC35G1, ANGPT2, EMC1, TMEM59, ZNF483, RHOV, PPIG, KLF4, BAX, CLCN3, SLC1A2, FGFR2, NCMAP, SPEN, SLAIN1, ARID3B, CGN, VPS37B, SUV39H1, EREG, COX20, ACSS1, FAM114A1, VCF1, MEF2A, SLC7A6, ALDH9A1, UBR7, TIMM50, JAK2, PPP2CA, CACNA1E, SMAD5, ESYT1, HOMER2, RNF11, ZNF678, PHAF1, ZNF417, SGPL1, HOXA5, PSAT1, LBX2, EXOSC2, ATMIN, AGGF1, CBLN2, ZSWIM6, CAMSAP1, RPS27A, HIF1A, EEF1A1, SPART, GABRA2, CYP20A1, ZNF711, USP32, TNFRSF10B, SLC19A1, NCOR2, PRPF4, PF4, LDLR, ATG2B, MAP3K12, IRF1, NIPA1, DCBLD2, TP53INP1, ZNF431, YWHAZ, GALNT4, TBC1D1, PRR23A, RUNX2, PIGF, DYRK2, MORC3, SLC35E2B, THRA, HID1, ANKRD50, MEPCE, C1D, STC2, MAPK14, IL23R, COX10, RAB11FIP1, FKTN, LACTB, CARHSP1, KCNN3, KCNS3, MREG, KLHL36, NKAP, UBXN2B, LONRF2, ZNF177, ZNF592, RAB5A, ARPP19, EPHA7, PCDHB10, RSL1D1, PDRG1, ZNF317, ATXN1, GNPTAB, PTBP1, MCC, LIF, TUBA1A, PTGR2, C3orf18, CAMK4, CCT6A, DYRK1A, RPS7, VCL, HMGA1, PODXL, GPR160, OMD, GSS, FAM217B, TAC1, BCL2L11, STOX2, REST, WNK1, RBM43, WDR82, SHMT2, NUFIP2, FLYWCH2, CCDC124, FXN, CBFB, MED1, MATR3, MET, BMERB1, ETF1, STAT3, SLC16A4, PLA2G4F, RBM23, SMIM8, IGFBP5, TNRC6B, C6, CREBBP, CCNJ, THUMPD3, NUP205, ABL1, RRP7A, TGFB1, ID3, UBC, NHERF2, OLFML2A, PLA2G12A, UBE2D2, ELAPOR2, ESR1, PRKAA1, ACE2, ARHGAP1, FBXO40, PPP1R14C, FZD4, CD320, MCL1, BCL2L13, STX16, VDR, SRSF2, NUS1, SOX5, CSRNP2, FOXP1, ZFYVE26, IL17A, EIF1, SPHK1, BAMBI, FOXA1, CFL2, FAM91A1, ICAM2, RPS28, GJB7, ARID3A, STARD8, PNPLA3, AFG2A, PPP1R37, BCL2, NBPF20, MTRF1L, DTX4, FIG4, SDHB, BCOR, RMND5A, TAOK1, SYT2, SNTB1, ARL2BP, CDK19, THUMPD1, KIF13A, SLC25A1, NES, S1PR2, RASGRP3, MKNK2, ZNF354B, SMYD2, LYPLA2, DNAJC30, MAN1B1, ZNF134, MEGF9, SAMD8, CNOT4, CLIP1, NEMP2, NKAPD1, SNX5, YY1, MBNL3, ERBB2, PNRC1, MMP2, THRAP3, CDH5, RAB31, EIF1AD, PRUNE2, CLSTN1, MAP2K7, SLC38A2, CCDC137, PIP4K2C, BMPR1B, CRP, PLEKHF2, PPARG, ZNF154, LRRC42, SUPT16H, KRT19, CNGB1, TIAL1, MAN1A1, QSOX1, OTUD3, MRPL52, CAPRIN2, SFTPA1, C4orf36, IFNLR1, RPS15A, CTDSP1, CEBPG, TMEM184C, KIF24, SCP2, MLEC, IGF1, NCAPD2, TRIM71, WDR31, BRWD1, NFATC3, ADGRF5, HMGA2, E2F3, MEOX2, SERINC3, NBPF15, PTPN4, LSS, LSM4, HSD17B12, PIK3CD, LIN28B, SEC14L3, IRS4, OSBP, RPL3, NUP42, NDOR1, ZBTB8A, PPP1CA, RLIM, POFUT4, CCNB1, DRAM2, PPP1R15B, GLI1, BACH1, FBXO28, RASAL2, KMT2A, GPRIN1, ADARB2, RPF2, DYNC2H1, PPARD, EDN1, JMY, SLITRK4, PABPC1, TERF2, ID1, SMC6, HLA-B, EPB41L4B, CCR6, TEF, NPTN, ZBTB4, ARF3, KRTAP5-9, AGO3, DELE1, RBM27, PRPF38A, LTA4H, HOXD11, ATP6V0D1, PHF8, HPRT1, IKZF4, PPARGC1A, PCSK2, CBY1, NRDC, ZNF395, GPC1, CDRT4, LUC7L2, SALL3, NEBL, EHMT1, IRF4, JCAD, SUMO1, PCBP2, RGS19, DHX57, OPRL1, KLF1, R3HDM2, CDKN2D, ZNF268, WNT2, CTSA, CHMP3, FRAT2, HSPA8, ALOX5, GLG1, KLRD1, RPS6KA1, ADAMTS1, EIF4E, NDC1, AGTRAP, SPRTN, PDGFRA, HK2, SLC7A1, MID1IP1, IGF1R, TIMM23, MTF1, PTEN, ANAPC16, SELENOT, KCNA1, B4GALT3, ZBTB18, ENPP4, SIK2, HABP4, ACBD5, MYLIP, TMEM101, SLC35A4, PSMB1, SSTR2, DEPDC1, ZBTB7B, THAP3, BECN1, RNH1, EPOR, GATAD2B, PCTP, MED18, SCNN1A, TSPAN3, NBPF3, NUP93, ZNF107, MYD88, VPS51, CCDC25, NTRK3, PIGR, ETV6, RFC2, EPGN, KLHL21, CCND2, NAP1L1, E2F7, TRIM4, ARHGEF26, STX6, CYB5D1, MYEF2, TGFBR1, CDKN1B, PPAT, TRPC3, SMO, RNF217, MDM4, CBX7, BTG1, CUL3, UQCC6, HOXB1, ROMO1, PDS5A, CCN1, NIP7, DKK3, ZNF212, TNFSF13B, ZDHHC5, NEUROD1, FMC1-LUC7L2, IFITM1, CLEC12B, PHF12, GSTO1, LMNB1, APP, NAA50, NPM1, FZD6, TNRC6A, FMNL3, GLO1, MAP3K9, TASOR, E2F2, CPLANE2, AURKB, TACR3, ANKRD9, MAPKAPK5, KIAA1191, MRTO4, SLC10A3, TNPO3, ASB16, RUNDC1, RIMS4, SEMA4C, PRDX2, HSPD1, MMAB, BMP3, XBP1, RAG1, CEMIP2, RAB5B, G6PC1, SNTB2, ZNF800, POLR2D, HBS1L, ZFYVE1, ZMYND11, YTHDC1, ATF3, SULT1C4, RPS3A, PLEKHA8, NACC2, MOCS2, KPNB1, ATP6V1B2, AKT1, ADM2, TASL, CEBPA, BACE2, CDADC1, HUWE1, ABCC4, SMARCD2, DPYSL2, SEL1L, CHEK2, TMEM242, WNT10A, CYP1A1, GOLIM4, CSF1, MAP3K2, GABRB3, NEGR1, CHPF2, UGT2B28, FAM199X, AKAP19, KRAS, YWHAH, CENPP, RAB4A, TUBB2A, SMOC1, YWHAG, NUCB1, CASC3, FBXL18, ZMAT3, KPNA2, CASP6, FOXQ1, FAM120AOS, FBN1, ENPEP, YWHAE, SMTNL2, LUC7L3, RPL27A, DNM2, MAVS, ZNF543, CHERP, USP8, DNMT3A, CRK, SFRP5, KCTD6, EXTL3, FAT1, CINP, PPP1R2, CDK6, FBXL20, SLC16A1, APBB2, ACP6, PYROXD1, CDK2AP2, SRRM2, ATP6V0E2, GALNT18, RACGAP1, NBPF12, SEC24A, LY6K, ATP8B3, ARL6IP1, PDP2, LTV1, RAN, RAB34, ADRM1, ORC1
Column: 12672_2025_4125_MOESM2_ESM.xlsx-Sheet1-Target

Paper: PMC12796038
